Paper: PMC11018852
Source: Rummagene, which extracts columns of genes from supplementary tables. Genes are given as human symbols even where the study used another organism, and not in the table's order.

Column: 41419_2024_6625_MOESM1_ESM.docx-0-Name
Genes (56): PRKAR2B SULT2A1 UPP2 NNMT PRB1 PTP4A2 ALDOA DNAJC12 IL38 ECHDC1 KCTD9 APOC3 FLNB MIOX APOC1 TTC9 DHFR PDE1B SH3D19 DNAL4 CIB3 NME1 TCP1 UBE2D1 SYCE2 PCBD1 GPHN LRRFIP1 CINP FERD3L PRTFDC1 GARIN1A TNFAIP8 RAB9B TIPE2 KRT8 ALOXE3 REEP5 FEM1B IDH1 C5orf46 XAGE2 HBZ PCCA ECE2 SEC14L4 MAT2B FTH1 VPS26B RAB31 GGA1 ANKRD49 KIZ UQCRB ELOB APOBEC3C

Column: 41419_2024_6625_MOESM1_ESM.docx-2-Gene
Genes (6): IDH1 SLC2A1 PFKL VEGFA PGK1 LDHA
